Paper: PMC6078128
Source: Rummagene, which extracts columns of genes from supplementary tables. Genes are given as human symbols even where the study used another organism, and not in the table's order.

Column: oncotarget-09-30624.nxml--GENE
Caption: After KMT**2**  Gene expression values of the 8 genes that showed different expression levels before and after (bold) mRNA KMT2C silencing in Osteosarcoma (OS) cell linesFN1CD44MMP2TIMP1CTNNA1CXCL12SERPINE1HTATIP2
Genes (8): SERPINE1 CTNNA1 TIMP1 FN1 CD44 CXCL12 MMP2 HTATIP2
